Paper: PMC3620060 (part 7 of 8)
Gene lists read by software from the paper's tables and supplementary files (Rummagene). Names were converted to human gene symbols, whatever the organism studied; row order is not kept.

Column: pone.0060788.s002.xls-FUS_RI_pf-Ensembl_gene
Genes (1490): GNB1, KDM5C, NUP205, NCOA6, SUPT5H, FAM174C, PTOV1, SART1, LSM4, NDUFV3, SEC13, FLYWCH1, IVD, XPNPEP1, SUCLG1, TPX2, MRPL4, USP22, ZDHHC5, RUSF1, PEPD, PTDSS2, TMEM237, ATAD3A, RPL14, LRRC47, QRICH1, UBE3C, HNRNPF, UBE2I, FBXO21, HCCS, TALDO1, STK25, COA7, CLTB, NDUFB11, C12orf57, DNTTIP1, API5, BLTP2, R3HCC1, CYBA, INTS1, FOXK2, CHCHD6, KAT8, CCNI, SETD2, KIF1C, RBM10, NOP2, PSMD13, LARP4B, PPIF, POMP, GPATCH4, EBNA1BP2, CDKN2C, POLR3E, TMEM259, LIG3, IMP4, AHCY, SPTAN1, NENF, STMN1, LRPAP1, SPTSSA, TRAF3, HADHA, COX4I1, MTA1, BUD23, MYBBP1A, HSPA14, IARS2, PRKAR2A, ERGIC1, DVL2, RRP1, CC2D1B, ELAVL1, PSMD1, PITPNB, DIAPH1, KHDRBS1, POLR1A, ARF1, RHOT2, ARIH2, TOR1A, OXSR1, RAI14, NOP53, TPR, HSPA8, EXO1, CANX, RPL8, PLEKHJ1, GAR1, NAA15, BTG3, ZNF689, PSMD11, GTF2H1, GANAB, PAK1IP1, GNL3, TMED2, RAD23A, CCT2, CTSD, TOP2A, BRAP, ZBTB33, EIF4G3, KAT7, MYBL2, RPIA, PRMT2, BCL7A, PAFAH1B1, CCAR2, CLTA, POLR2L, PIN1, OTUD5, NMT2, PRPF4, WDR83OS, PITX1, ZNF212, TAF11, RBM25, SDF4, PITHD1, NTHL1, PTGES2, ITCH, VEGFA, NDUFS1, ERLIN2, PSAP, USP19, CDK5RAP1, FAF2, FANCD2, DDX5, SLC23A2, UBE4B, MIB1, DERL1, TANC1, USP39, MON1B, RASSF1, PRKCSH, GEMIN6, TACO1, CKAP5, PPP2R5C, B4GALT3, PKM, TTC19, SNAPC4, TMEM43, PRDX2, NR2F1, SARS1, PACS2, GSPT1, TRIP6, PPP1R7, PSMD14, CDKN2A, SF3B6, NSDHL, YRDC, PDHA1, NUCKS1, SLC25A13, TIMM50, POLG, RFC5, LTAP1, ZC3H7B, HMOX1, SRSF11, WNK1, CLPTM1, DIAPH3, HEY1, MRPS2, CD63, STUB1, RMND5B, WAPL, TXLNG, MAPKAPK5, ANXA11, MAPKAPK2, HINT2, IARS1, BPTF, CSTF3, TOP1, IFT52, DZIP1, CEBPZ, WRAP53, PSMA5, MGRN1, ATXN10, DIS3, WRNIP1, TCOF1, CYC1, GFUS, ATP5F1C, FARSB, ARL3, IKZF5, SRP68, RBM23, VTI1A, CALM3, RNPEP, MYH9, SDHB, METAP2, SYMPK, DBN1, NUP43, MED6, IPO5, CINP, SEC61A1, AKT2, CALR, FXR2, NSMF, YWHAB, GATAD2B, NCBP3, SMOC1, CASC3, UQCR10, S100A13, MLX, POLD2, FUCA2, PXMP2, TBX1, YY1, NAE1, NUDT1, RER1, MTPN, PAXBP1, UBE2G1, DARS1, MPHOSPH10, STRN4, NFX1, C8orf33, COMT, UFD1, ATP5MC1, COX7B, HACD3, RAF1, IKBKB, MRPS7, NUP93, POLR2E, MCM6, ZNFX1, LSR, SLC7A5, ARPC2, ADGRL2, ARL6IP5, ARF4, SLC30A9, NME3, BSDC1, TM2D3, NCAPG, EIF5B, DCXR, CLUH, MAGED1, NDUFS5, TSNAX, GLA, RPL28, PDRG1, POLR3A, CNP, MKI67, WDR70, NUP188, TAF12, ANAPC15, CCAR1, VCP, NAA25, ZNF428, MACROH2A1, MBTPS1, DYNC1H1, AHSA1, ENO1, GATD3, NSMCE2, SPTLC1, TFE3, TLE4, LUC7L, UBA52, ZNF24, NPTN, TCERG1, HAX1, YBX3, PHRF1, HSP90AA1, PHGDH, SNX9, DAPK3, LRPPRC, FBL, MYO1D, SUV39H2, SHB, ATXN2L, USF2, RNF40, BOD1, WASHC5, ERCC2, TMEM91, PRPF38B, EFTUD2, HDAC1, HEBP2, INTS13, UBE2Q1, XPO6, PSMD3, MRPL27, ATP2A2, ASF1B, COPS3, GARS1, LARS1, TRAFD1, SAP130, NME1-NME2, TRIR, PRRC2C, ATAD3B, MXD4, TIMMDC1, SRSF1, POR, PFAS, SF1, CCNA2, CAPN2, RNF130, WDR5, EIF4A3, EIF2S2, MED10, RPS6KA1, MACROH2A2, MTARC1, PPFIA1, TRAPPC8, NELFB, HIRA, SMNDC1, ACTN4, DTNBP1, SAP30BP, SIRT1, LRP11, UPF1, GCN1, DHX34, CDC123, CYB5R3, GOT1, NOC2L, PARK7, MYDGF, MTNAP1, GNAS, MICALL1, QTRT1, CHMP5, TACC3, NCOR1, PLS3, GET3, PYGB, GNPAT, CHAF1A, SPAG9, ALDH18A1, NT5DC2, MCM2, SRPK1, EDEM1, DUS3L, NASP, PIH1D1, CCDC167, TRIP13, TMED9, GPBP1L1, STIM1, CBS, UCHL1, RPN1, NPLOC4, GHITM, GUSB, PHF6, NOLC1, SPAG5, NCDN, MAP7D1, NOC3L, FBXL3, ZNF703, BRCA1, MAP2K1, NUP133, RBBP7, PSMB6, ROMO1, RRP9, MAPK1, PDIA4, H1-10, SEPTIN11, GTPBP1, DNAJA1, MGME1, MTREX, XPO5, UTP11, CSTB, TIAL1, HDLBP, THOC6, SSU72, CES2, TUBGCP2, SUMF2, PCNA, SRRT, SNF8, CHCHD1, CCDC86, TMED5, RPL37A, LARP1, HOXA9, TRIM25, EXOSC4, PGD, ANKRD40, KRR1, STX8, HINT1, SMARCA4, ARAF, PRDX5, RAD51AP1, PCGF3, MSI2, MCM3AP, HSPA13, NUP214, NDUFAB1, FASN, CA8, GALNT2, SCAMP3, ISCU, MDH1, PIGS, HSD17B12, TSC2, RFWD3, CPSF6, ATAD2, PSME3, THAP4, TOMM70, GAPVD1, SFXN1, TWNK, AAMP, XPC, ATP5IF1, MAF1, SELENOH, PERP, SUGP2, LONP1, NUP160, UBL5, PIP4P1, EIF1, PPIL2, NUDCD3, PPP4C, CYB5R1, AP2A2, PSMB7, PTK7, PSMA4, UBC, PITPNA, NLN, ECHS1, DBNL, DIMT1, EXOSC5, GBF1, THUMPD3, CENPX, NVL, DCAF1, CARHSP1, PRMT5, CCNK, RSRC2, SMC3, EDC3, CSK, PPT1, PPP1R9B, BAX, CDK2AP1, PCCB, CIRBP, RPTOR, METTL9, RAE1, TSR1, GRID1, MTHFD1L, WDR62, GDI1, CTTN, PRCC, CHAC2, PRDX4, CCNB1, NUB1, TCEAL8, FMR1, UBTF, IGF2BP1, EIF2B2, NOL7, DHX9, SMAP1, GRIPAP1, KIF23, RBM17, TRIM41, RRBP1, EHBP1, DDX41, IFRD1, DDB1, WDR43, WTAP, SOD1, LAMTOR2, SIVA1, CDC25A, SART3, MRPS22, RBM28, CSNK1D, SLIT2, DDX49, IPO9, STC2, TOMM7, EEF1D, DGCR2, APRT, DDX56, NCAPG2, DTL, MKRN2, XRCC5, MYL6B, TK1, TOP2B, MFAP1, TRA2B, EXOSC1, SNX2, VBP1, MALSU1, XPO1, RNF167, WDR1, XBP1, CCT6A, WDR83, SLC1A5, ARFGAP1, TBC1D9B, RPS19BP1, DUS1L, SMARCB1, U2AF2, SNRPA, SMG5, ETF1, AKAP1, BAZ1B, EDF1, NUP85, FYN, ATP6V0B, SPC24, PQBP1, IK, ELP5, L3MBTL2, RPS14, CDV3, PSMD8, AURKB, TLE3, TUFM, DNAJC7, POGLUT3, SRSF2, THOP1, TKT, RIOX2, HEATR1, SAMM50, TSPO, DRG1, AIMP2, IMPDH2, STX5, KPNB1, HNRNPUL1, GTF3C3, TRIM8, PRPF19, CLTC, RNASEH2A, ATP1A1, ARPC1A, TRMT112, NOL10, TFDP1, COPA, APH1A, GSTO1, CHCHD3, ANKRD17, PRPF40A, PSMB4, SMARCC1, MCM4, PPA1, CFAP36, TBCB, MRPL58, EIF4G1, GPC3, CHUK, RRP12, ELAC2, CCDC126, SCYL1, BRD4, CNIH4, SREBF2, SYAP1, NANS, CDC6, HSD17B10, UBE2Z, ANKFY1, BAP1, RPL19, FUS, UNC45A, HMGXB3, MDH2, SLC1A4, CCDC43, IFT54, KHDC4, HDAC2, SRPRA, METAP1, UBL4A, MRPL3, PMPCA, ALKBH5, HUWE1, EIF4EBP1, HSPA5, NELFCD, HDGFL2, ERAL1, LAPTM4B, DCTN5, SF3B3, GORASP2, UCK2, TATDN2, HSPA4, HNRNPH1, SF3B2, POLR2B, TIMM44, STX12, ATP13A2, APLP2, TEX10, EMD, PEBP1, CTNNB1, FUBP3, COLGALT1, SFPQ, ERGIC3, RTCB, VDAC3, GRWD1, FTO, ILKAP, ETFA, CPSF7, SRRM2, NDUFA1, DDX27, ASXL2, LIN9, EFHD2, WDR26, AGK, MEAF6, POLR2J, CARS1, IWS1, SNRNP40, ATIC, RUVBL2, RRN3, SLC16A1, KPNA1, TXNRD2, SELENOO, PLCG1, PGLS, UNG, ATP6V0A1, NPEPPS, PHF14, ADAR, PTBP1, SREBF1, CRTC1, ABCC1, ETNK1, BUD31, OGA, MECR, TXN, CCT7, NCAPH2, NKAP, MAP4, HPRT1, NDUFA10, UXT, CKS2, BCAP31, SPOP, CHD4, CTNNBL1, DDX21, CENPH, HMGB2, UCHL3, PUS1, PPIB, NMT1, NFYC, NDUFV1, YTHDC1, RANBP9, EIF2S1, HSD17B4, RPL35, PRPF38A, NUDC, MRPS26, DDX54, ITGB3BP, UQCC2, COPS4, ARPC5, TGFB1, MAT2A, PPP5C, CTNNA1, BAG1, JAGN1, CAMK1, C19orf47, TM9SF4, CDK4, CD99L2, U2AF1, PSMC3, SZRD1, BCLAF1, SMG6, MTCH1, TP53BP2, TRA2A, CSNK1E, PDHB, PES1, CTBP1, MCMBP, PRPF6, EIF4H, AZI2, DROSHA, FLII, LAMP1, COPS6, TMSB10, FNBP4, EMC3, SRP72, KCTD10, NT5C3B, RRP15, DNAJB6, MFN2, DDX3X, FAF1, SPOUT1, NKTR, MATR3, E2F1, BRMS1, LRRC59, RPN2, ALDOA, MLF2, CDYL, STX6, BEX3, TPD52, CKAP2, SRSF7, MYH10, SEPTIN9, TUBA1B, YTHDF2, ANO10, DUSP12, TBCD, RAC3, PRPF31, CCNB2, MCM5, EXOC3, USP11, GMDS, TMEM9, PRMT1, NDUFS7, TOP3A, NUP153, SNRPG, EIF2AK1, LDHA, MRFAP1L1, EXOSC2, HSPBP1, ADAM17, HES4, COX7C, SKAP2, BYSL, UBE2T, RBM5, SRSF4, NSD1, SLC38A2, DFFA, ANAPC5, TUBB4B, SDE2, LRBA, MRPS23, FKBP3, RIC8A, STK10, MYCBP2, PSMB1, PPRC1, SLC25A5, MCM10, TAOK2, YKT6, UBE2A, UTP4, STOML2, NDUFA8, STT3B, PRPS1, LUC7L3, ATP6V1E1, BUB3, TIMM22, CTPS1, MDN1, AKR1B1, RAD21, MRPL11, POLDIP2, TP53, ICMT, NDUFA13, SUCLG2, HDGF, SEC23IP, KCTD3, GATAD2A, PNP, TXLNA, SQSTM1, UIMC1, RBX1, PSMC3IP, SAFB, MRPS14, NOP16, COMMD2, DCTN3, WDR74, OGT, ITM2B, CBX6, MTF2, SKI, FANCA, HAGH, NGLY1, GNL2, SSR2, GLG1, ENAH, AP1M1, KDM1A, FNBP1, MRPL52, IDH3G, SCAMP2, SRSF5, CENPV, RNF187, NOP14, ILF3, BCL7C, RAD50, SCRN1, SGTA, RAD54L, MRFAP1, TIMM21, ANXA7, RPA1, PRPF3, NDUFB10, PAF1, HIF1AN, DPF2, UQCRB, CHTOP, CTSA, PAICS, RPS21, PABPC4, POLE, PWP2, GRPEL1, COMMD4, IFT57, EMC8, DDOST, UMPS, FLOT2, HMG20B, PHF23, PSMB2, DRG2, PPID, TBC1D10B, DHX30, RPUSD3, ZNF777, SPSB2, TARDBP, CDC45, CDC34, VPS26B, CREBBP, GADD45GIP1, RBM26, REEP5, MRPL37, SUPT6H, ANLN, AP1S1, TICRR, TRUB2, NDUFA2, ARL1, PREB, YARS1, PTBP2, AKR7A2, ILF2, YJU2, TARS1, ANP32B, TAF2, LATS1, ACAD9, PSMC5, CSTF1, UQCRC1, RUVBL1, BCOR, SELENOF, PPP2R1A, GAA, PTPRF, PDCD11, EPN1, HYOU1, NABP2, C11orf58, IPO8, ZC3H15, BAZ1A, HDDC2, RBM3, CNOT10, CALU, LMAN1, GPX4, LAS1L, TRPC4AP, POLR1C, LPCAT1, HMMR, ODC1, TLK2, DNPH1, RPS4X, ATP5MC3, STAU1, AARS1, PRPF8, AP2M1, APMAP, LAMTOR5, PDCD6IP, DDX17, SRSF9, EIF5A, CAPZB, MCRS1, PPM1F, CDK16, HM13, SF3B1, LSM3, MTDH, RPL38, MRPL15, RPS9, FTSJ3, TFG, CTCF, FARSA, UROD, AGAP3, PARVB, GID8, SPINDOC, STIP1, EIF2B3, IDH3A, UBE2J2, POLR2C, METTL3, PTK2, NARS1, THRAP3, SSR4, GSTK1, NOM1, SET, AP1G1, RRM1, EEF1A2, FKBP10, COG2, PSMA7, CARM1, GAL, CDC37, DNAJA2, MAPRE2, MRPS15, PTDSS1, DNAJC11, ADIPOR2, PPP1R12C, SFT2D1, ENY2, CERS2, PYGL, DEK, AKAP8L, SSRP1, LBR, RPA2, SLC4A2, IGF2R, ZRANB2, RFC2, TMEM59, CDCA5, DYNLRB1, PSMC4, CCT4, NDUFS3, ERH, BMP7, CENPT, NXN, NCAPD2, FLNA, SUPT16H, ADSL, DNM2, MESD, KCMF1, CERK, MLEC, KPNA6, COQ8A, DEAF1, PTMS, LMNB1, MRPL18, NGDN, SCML1, NUDT21, SNRNP25, BUB1, STARD7, PNN, NFKBIB, PLK1, FUBP1, FBXO9, ZDHHC3, VMP1, ENOPH1, YME1L1, C1orf35, NDUFA9, TRAP1, PA2G4, KIF22, AP2A1, NUP88, RPAIN, AP1B1, ATP6V1F, CYB5B, NAPA, TAF5L, ABCF2, KAT2A, ID2, GLOD4, EPRS1, SACK1D, PMM2, QKI, G3BP1, SCAF4, MAPKAP1, XRN2, KDM5A, AIP, IDH1, NPM3, RPL31, NRN1, CD81, PGRMC1, PPM1D, SF3A1, MED25, SVBP, ZMYND19, FAU, RFC1, CRELD2, POLE3, CRKL, MAPK8IP2, ITPA, RPS6, MRPL21, LETM1, ATP13A1, BLMH, ACTR2, IDH3B, MAP3K21, ATP5ME, USP5, ASH2L, IRAK1, CDK5RAP2, VCL, POLR2A, SMC4, RIOK3, CDT1, NUDT5, HAUS8, UBTD2, PPP1CC, ISOC1, HMGN3, AKAP8, GOT2, CPSF3, LSM7, PRDX1, VPS51, TFIP11, NDUFS6, GTF2A1, YWHAH, CLPP, DCAF15, MLST8, MTHFD1, CHAF1B, RUFY1, FXN, RAB3GAP1, PCNT, SPG7, PRDX6, GNB2, SLC1A3, RPS5, M6PR, DYNC2I1, GRSF1, UPF3B, TRIM44, ZNF282, ARF6, HOXB9, SH3GLB1, DAZAP1, BECN1, ZNF576, UQCRC2, DCAF12, ALYREF, RANGAP1, MSH6, PSMD7, TIMELESS, POLR2H, RPS6KB1, AMOT, RSL1D1, MICU1, ZFR, NUCB1, INTS3, EXOSC10, MCM7, NAA10, RNF123, CENPO, SLC25A39, ADIPOR1, AK2, MARS1, GPS1, CNOT3, TYMS, NCAPD3, FAM50A, POLR3K, DHX38, PCMT1, LARS2, RAB1A, CDC5L, ANXA5, CRK, CCNF, LSM14B, DIPK1B, HMGXB4, CCDC174, SESN2, FAM193B, USP7, TMEM263, IFRD2, ACLY, USP1, GLUL, ACIN1, WDR73, SEPTIN2, RPS16, TRIM28, PARP1, DBF4B, SERINC3, VPS4A, MTSS2, GRN, SLC38A1, PODXL2, COX6B1, TDP2, SETD1A, TNPO2, SLC5A6, CHD8, SCO1, ELOB, TMEM109, RAB5C, SNRNP200, RBM39, MPG, MCM3, SRM, NXF1, PELP1, HNRNPM, ATP6V1G1, MAGT1, DDX23, TMEM115, SAMHD1, YWHAQ, RHOA, MRPL23, PITRM1, GMNN, CCDC124, UBAP2L, POLD1, ZNF276, PSMA1, FAM32A, CCT8, DCAF7, AFDN, GINS4, RTF2, HDAC3, SDHA, HSP90B1, PMAIP1, RDH10, SMC1A, RRP1B, CHMP4B, BMS1, URM1, GSTP1, MTHFD2, PIM3, PHF10, SNAP29, FAM120A, HNRNPDL, NSUN2, MAZ, GNAI2, FOXM1, ARMC9, EPB41, ANAPC2, CCDC47, KHSRP, CD2BP2, SFSWAP, ACBD3, ARHGDIA, ZWINT, NSMCE1, NR1D2, QTRT2, ASNSD1, SLIT3, VPS25, MAML1, DHCR24, POLR3H, NDUFB7, INO80E, TFRC, PSMD10, ATP6V1H, UBE2G2, SLBP, CST3, COPZ1, EEF2, APP, UBP1, CDCA8, SEC23A, DGCR8, CEP104, MAPRE1, MTCH2, POLR2F, EZR, QARS1, TERF2IP, GLS, RPL22L1, RAB35, KXD1, LYAR, PAIP2, AMFR, TMED4, EMC1, C1QBP, TTF1, GTPBP4, SAE1, CLPX, CKB, POLR2G, EIF4G2, PABPC1

Column: pone.0060788.s002.xls-siRNA_RI_pf-Gene
Genes (1523): MTIF2, NAE1, CC2D1A, CENPP, BRD4, PLK1, C1QBP, FBXO9, LBR, SLC4A2, FKBP3, AP1S1, CDK2AP1, RPS9, UIMC1, XPO1, RAB8A, PRKDC, UBE2G1, PAF1, HDLBP, EFTUD2, DNAJB6, UQCC1, DCTN3, LUC7L3, MRPL15, NME1-NME2, LMO4, UCK1, NOP14, MYDGF, DNAJC8, PSMC3IP, BABAM1, TWNK, SMOC1, MAPRE1, CDCA8, GTF2I, KDM2A, CEP72, EIF5B, COPA, PSMD13, TUBA1B, EIF2B3, RPL36AL, AGK, CHD4, U2AF1, NCOA6, CWC15, MACO1, DAPK3, EFHD2, GFUS, MTDH, RBM39, IFT52, UPF1, PARP2, PI4KB, SLC38A2, TARS1, NUDT1, COX7B, USP22, DYNC1H1, SRRT, MECR, RBM26, NDUFA2, PAICS, RTCB, RRP9, MCM4, GRSF1, FAM219B, QTRT1, TICRR, KDM1A, EPS15L1, RECQL5, SFSWAP, CENPV, COX5B, ARPC5, CLASRP, MXD4, YTHDC1, SLIT2, ACTR2, UNC45A, WDR83OS, AK2, PTRH2, NUP160, CCT2, RHOT2, FARSA, MDH1, SEC13, CSTB, SPTSSA, TUFM, LAMP1, DDHD1, CAPNS1, BCL7A, NOP53, CKAP2, TBC1D10B, SNRPC, RRP1B, TSR1, PERP, CRTC1, TRAP1, CPSF3, DDRGK1, APH1A, AP2A2, RAB11B, GET3, ANXA7, NMT1, HYOU1, PIH1D1, DEAF1, PRKCSH, CST3, AKAP1, NOC4L, PQBP1, RSRC1, DIPK1B, NUDC, ATN1, DVL2, FLII, EIF2S1, BMPR2, UXT, XPC, AEN, PSMC3, NUP43, HINT1, HMG20B, TSC22D3, PSMB1, ABCC1, RBM23, CTNNBL1, MCM7, HSPA4, SRSF7, UBP1, FIBP, ZNF282, UTP11, ZFR, GHITM, POLG, HEATR1, TMEM43, TSC2, SNRNP70, CCNA2, NOC2L, PMPCA, PTOV1, YIPF3, RPL19, HDAC3, HMGB2, POLR2G, CNP, HADHA, PPP2R1A, FLCN, MRPL52, SFXN1, ATXN10, GALNT2, APLP2, POLR1A, DRG2, ARL6IP5, COG2, MACROD1, TAF12, MCM2, LSM14A, ANXA5, ALDOA, SERINC3, MAPKAPK5, MCM6, IPO9, FAM120A, MCM3AP, SLC35B1, GNAS, CDT1, COX15, NUCKS1, FXN, SETD2, EIF3I, POLR1C, LNPEP, BLTP2, RAB35, RHOA, NUSAP1, IDH1, EXO1, TBCD, LDHA, SF3A1, TGFB1, SAMM50, NUP188, CTNNAL1, GLS, DHX37, RFC2, TMED2, UPF3B, HSP90B1, GSPT1, FYN, CDV3, CLPTM1, NUDCD3, GPN3, TIMM50, XPO5, PDHB, CCDC86, SACK1D, LTAP1, ATIC, COMMD4, C11orf58, TATDN2, WDR46, NOP56, YTHDF2, USP11, BUD23, NRN1, GSTK1, TRMT2A, STIM1, PRPF31, GOT2, SF3B6, DDB1, LRPPRC, LYAR, RABEP1, MRPL23, SDE2, SNAP29, PKMYT1, NDUFS5, RIC8A, ACADM, CANX, CAMK2G, TM2D3, PNN, PPP1CC, CHAC2, XRN2, POLD1, CCNF, MTHFD1L, CCT4, KPNB1, NVL, COX6B1, TRIM28, CAPN2, IGHMBP2, CCP110, PMM2, DHX9, DNAJA1, ANKFY1, LRRC59, XRCC5, UQCC2, RPS16, HDAC1, MRPL27, UBL4A, NUP205, RUVBL2, CCNB1, CYB5B, CHCHD3, NRDC, CCDC124, HAUS8, YWHAQ, IPO5, MRPL2, SEC61A1, DNAJC2, NCAPD3, PUS1, NDUFS3, YME1L1, MTHFD1, GADD45GIP1, MAPKAP1, SYMPK, PYCR1, TFG, CKS2, SLTM, SCRN1, RNASEH2A, SMIM7, RPS4X, ZWINT, CLTA, CTNNB1, ILF2, SMC1A, SMG5, MGRN1, ACLY, MACROH2A2, CAPZB, YWHAH, PMAIP1, LRPAP1, CA8, PITPNB, POLR2E, SEC22B, PPP1R9B, RRP15, LARS2, GPX4, DHX38, CYB5R3, NDUFAF3, TIMELESS, METTL3, PAIP2, MTPN, MAP2K1, RNF220, VDAC3, FBXL3, RNF40, GRN, SPG7, ACAD9, TAF15, NCAPG2, EIF1, RPL38, BOD1, MRPL11, TMEM184B, EIF5A, WDR62, NAXE, RPL37A, NUP88, DYNC1LI1, EXOSC1, STMN1, ITM2B, SH3GLB1, MTHFD2, HSP90AA1, MAP3K7, IFT57, NDUFB11, SELENOH, KDM5C, EXOSC9, MLF2, PPRC1, ATP5F1C, SRSF1, CHCHD6, ARIH2, PCNT, PRPF38B, ITCH, KXD1, ELOB, UQCRB, ACTN4, URM1, RAC3, EIF4G2, SRPK1, NRBP1, PCGF2, CENPO, WLS, KIF4A, TRMT112, TRAIP, AARS1, RBM17, PLTP, COMMD2, DGCR2, RPUSD3, SF1, CTBP1, SLC37A3, CARM1, CCAR2, ATP5MC3, FASTKD4, DZIP1, SUCLG1, E2F1, CEBPZ, NMT2, SSR2, VTI1A, FLOT2, SSRP1, LMNB1, PITRM1, SPTAN1, GID8, EIF4H, TCERG1, SNRNP40, PLCG1, PARVB, KAT2A, PSMG3, DHX33, ADIPOR1, NUDT5, FKBP10, C19orf53, MSI2, CLPP, PRMT5, DDX54, KCTD3, ARHGDIA, GNB2, BAZ1A, TFDP1, ADSL, TXLNG, C19orf47, MTA1, SPTLC1, NDUFV1, FBXO28, RSL1D1, BUD13, NOL7, MAF1, AP1B1, TRMT6, PSMD14, YY1, TMBIM6, BCCIP, AMOT, HEY1, EPN1, WDR48, MAPRE2, RBBP7, MRPL4, CPVL, MTCH1, BCLAF1, YARS1, SAP30BP, TMEM9, UTP6, TIMMDC1, APP, ACAT1, EIF2B2, EID1, UCK2, ATP6V1H, UBE2E2, SETDB1, CPSF6, SNX9, PSMA4, CDK5RAP2, ANXA11, SETD1A, XBP1, CCDC117, EDEM1, IFT54, PPIB, FBRS, CHD1, FASN, PRDX1, SPAG9, VMP1, CRK, EIF3L, VCP, GATD3, MCRS1, CKB, CALU, MRPS26, PGLS, MBTPS1, ENAH, ASPH, UBL5, IRAK1, STOML2, GLOD4, LIN9, ARFGAP1, STUB1, FAF2, RNF167, DDA1, TRAF3, SNRPG, NOM1, DARS1, SF3B1, MED14, UQCR10, PTDSS1, STRN4, MPI, SMARCB1, FAF1, MYBL2, ISOC1, PSMA5, EIF2S2, CDC34, USF2, THOC6, AIMP2, TRA2B, CREB3L2, SERP1, VPS25, TMEM109, SFT2D1, PTPRF, PRDX6, STARD7, ADAM17, AKR7A2, TCEAL8, AKR1B1, SNRNP25, AKAP8, WRAP53, RPN1, MRPL18, S100A13, PEPD, WDR73, ZMYND19, PIP4K2B, ANP32B, ETF1, HNRNPAB, FBL, SNU13, NGDN, TEX10, EHBP1, PDCD11, SIN3A, ARPC2, SFPQ, FNBP1, RNPEP, ZDHHC5, TBC1D9B, DHPS, TRIP13, MRPS22, PDIA4, PODXL2, UBE2Z, VBP1, TMEM237, SHB, LRRC47, CSNK1D, NCBP3, ASXL2, SLBP, PITX1, PGD, BRK1, ARMC9, PELP1, ZC3H4, FUS, RANGRF, ATP5IF1, TRIM44, BUD31, ZNF276, PPP2R5D, TASOR, SDF4, SMARCA4, RAB3GAP1, CNIH4, PTBP2, UBE2Q1, ATP6V1E1, COG4, HUWE1, FSAF1, GATAD2B, NOP10, SLC25A10, SVBP, ELP5, RAB1A, PGRMC1, COQ8A, NKTR, CTSA, POLR3H, ATAD3A, ZNF212, COPS3, LSM7, USP7, MTSS2, UTP4, SRSF4, RANGAP1, SF3B3, SPC24, HMGN3, CCT7, HCCS, MCMBP, NDUFAB1, NDUFA3, DUS3L, STAU1, SRP54, SLC1A3, UQCRC1, NXPE3, DDX23, UBTD2, ASNSD1, SESN2, CD276, ARRB2, ZNF740, KHDC4, DNM2, POLDIP2, ATP8B2, CINP, IMPDH2, POLR3E, CHMP4B, TRIM41, GPC3, PSMB6, SLC25A39, NARS1, HNRNPK, WDR6, AP2A1, GLG1, GDI1, ORC3, TOP2B, GPS1, USP19, HSD17B10, TALDO1, ELAVL1, PRRC2A, MAP7D1, GUSB, GNB1, SRSF9, RPL3, HNRNPM, ATP6V0A1, NDUFAF4, ERLIN2, HCFC1, PRMT2, MRPS12, PPIL2, CYC1, PCNA, HES4, SZRD1, HNRNPC, NCAPH2, RPS21, M6PR, MED10, EIF3B, CHTOP, SCAF4, PYGL, REX1BD, MDH2, LMF2, TRIR, PSMC4, GCN1, PFDN2, THRAP3, PAXBP1, ERGIC1, RPA2, HNRNPUL1, PRPF40A, PICK1, WDR26, PRDX5, MRPS2, PDRG1, CASC3, LETM1, PARK7, EDC3, TKT, PSME3, ECI1, KLHL12, CAND1, CTTN, TYMS, GYS1, MRPS11, PHGDH, SCML1, SNX2, FAM32A, DLST, HM13, CTR9, RNF130, SCFD1, MAPKAPK2, ZC3H7B, CWC27, TCEANC2, MIB1, RPA1, KIF22, CSTF3, GRIPAP1, TBX1, REEP2, ATP5ME, PSMB2, ALYREF, MED6, DIDO1, NKAP, SELENOF, GSTP1, DCAF12, NAPA, EXOSC5, EXOSC4, COX4I1, TSR2, RPS19, PWP2, NT5DC2, AIP, PDCD6IP, RPL31, STC2, BCOR, HSPA8, GINS4, EEF1D, CERS2, HSPA14, SDHB, EZR, AATF, UBC, NCLN, BEX3, RIOX2, SSR4, GNL3, DHX30, IDH3A, PFAS, PABPC4, MSH6, MED24, UMPS, SREBF1, CCT6A, WDR70, LARS1, FAM50A, MTARC1, ETFA, KHDRBS1, TM9SF4, ENO1, CAD, CBX6, GGNBP2, TXNRD2, MTCH2, METAP2, SRSF2, COPZ1, DDX56, RAD51AP1, TAF11, DAZAP1, CTSD, MCM10, MTMR1, WDR1, PUF60, CCDC97, MAZ, SCYL1, EEF1A2, TMED4, ENOPH1, MANF, TNPO2, TRA2A, BRMS1, CREBBP, DNAJA2, ALDH9A1, UNG, ACBD3, FOXK2, ECHS1, ATP1A1, NDE1, CIRBP, CDKN2C, GTF3C3, SPSB2, PSMD8, CDYL, STX12, RRP1, PRPF3, MACROH2A1, MRPL21, EME1, SPOP, CSNK1E, NDUFS6, MKRN2, TMEM259, NXF1, VPS37B, AUP1, TSPO, INCENP, NUP133, MPHOSPH10, CCDC43, GNAI2, BRAP, NR2F1, NDUFA9, POLR2J, LONP1, IFFO1, EIF2AK1, POLR3K, TDP2, RPL8, UCHL3, BSDC1, BRD2, KMT2A, HOXB9, EPRS1, PKM, ESS2, INTS13, MAPK1, DCXR, WAPL, HACD3, AHSA1, SDHA, ARPC1A, BTG3, SRSF5, C1orf35, ZNFX1, PSMD3, APEX1, SNRNP200, MRFAP1L1, UBALD1, RPL35, GUCD1, INTS1, DNPH1, OTUD5, NDUFA13, ARMC7, DBN1, PSMB4, SNAP47, EIF3M, CCNI, HNRNPDL, VPS4A, PAK1IP1, AKAP8L, CNOT3, METTL9, PA2G4, APRT, SMARCC1, SAFB, EIF4EBP1, TOP2A, PRKAR2A, POLR2F, TIMM23, MYL6B, RBX1, SNRPA, RAB10, PSMD7, NUDT21, DRG1, TMED5, RER1, PTMS, RBM3, POR, PHF23, SLC25A13, ZDHHC3, DDX41, SCAMP2, TRAPPC8, MRFAP1, SAP130, PPAT, JAGN1, GPBP1L1, CDC37, PRMT1, PBRM1, MCM5, IFT27, SRM, CCT8, AIFM1, PYGB, TMEM106C, CTCF, SRP68, DCTPP1, UBE3C, CCDC12, AP2M1, DUS1L, TCOF1, FANCD2, NPM3, CCT5, SLC7A5, LETMD1, GMDS, POLR2L, FANCA, UBE4B, BCKDHA, FLYWCH1, EIF4G1, CD99L2, IVD, LARP4B, EMD, BCL9, GLA, PAFAH1B3, FMR1, MAP4K4, NDFIP2, YTHDF1, RPS8, TMEM115, PIM3, APMAP, PRPS1, PLEKHJ1, GMNN, OAT, PRCC, CCDC47, DENND5A, RFC5, TOMM70, RFXAP, TMEM87A, PSMA1, AP1M1, MDK, PIGS, DCAF7, STX5, IDH3B, FOXM1, NSMF, INO80E, NUP93, XPO6, CYBA, IFRD2, SKI, RCC2, FTO, ATP13A2, VCL, POLE, FUCA2, DFFA, DYNC2I1, UBE2I, GPT2, TSNAX, NUP85, MESD, ZC3H14, UNCX, NSMCE2, SLC16A1, FLOT1, HSPA13, TROAP, DIAPH3, ACVR1B, TRNAU1AP, NPLOC4, GEMIN6, MRPS15, THUMPD3, BAP1, CSTF1, PREB, COPS6, ALKBH5, CDC25A, PPP1R8, EBNA1BP2, DYNLRB1, PDAP1, BAX, PSAP, TK1, TAF5L, DHX16, TXN, ICMT, ZNF777, EDRF1, WASHC5, PIP4P1, LMAN1, WTAP, PPP1R7, MRPS14, ATAD3B, EYA4, XAB2, B4GALT3, SIVA1, NFYC, DTNBP1, NOLC1, GRWD1, TTC19, TFRC, XPNPEP1, DBI, GORASP2, PTGES2, TMEM263, ACIN1, BPTF, CDH2, LAMTOR5, ASIC1, BCL7C, NT5C3B, GATAD2A, EIF4A3, CSK, PPME1, HDDC2, PSMC2, TAF2, KPNA6, CD2BP2, MATR3, SCAMP3, VPS45, GTPBP1, RBM28, TERF2IP, POLR2C, NDUFB7, SGTA, CARS1, NME3, U2AF2, MINK1, FUBP1, POLR2A, BAIAP2L1, THOP1, GAPVD1, RAD21, PTK2, PGAM5, MYH10, SUPT5H, VEGFA, SENP3, SCO1, DNAJC21, ANAPC5, TNPO3, YBX3, EXOSC2, NDUFS1, HEBP2, FUBP3, ADAT2, ZNF24, TIMM22, BAZ1B, DPM1, TIAL1, NCAPD2, RUVBL1, ANKRD17, RBM5, EEF2, RUFY1, FASTK, ANKRD40, SCAMP4, KRR1, LARP1, DPF2, DDX21, BUB3, CFAP36, KCMF1, IARS2, PCMT1, SPEN, G3BP2, FLNA, PRPF6, TUBB4B, CHD8, ATP2A2, ATP6V1G1, ATP6V1F, DDX3X, NDUFA1, UBE2M, ESPL1, JPT1, SMYD5, PDHA1, PSMD1, LSM3, ABCF2, DDX39A, CKAP5, CLTB, STK25, MCM3, PRRC2C, POLR2H, GIGYF2, EPB41, RPL14, IDH3G, RSRC2, NAA15, CARMIL1, USP39, ANLN, NTHL1, CALR, SNF8, IPO8, AURKB, PTDSS2, MRPS23, NAA10, R3HCC1, GANAB, DDX27, LSM4, YWHAE, NDUFS7, CAMK1, STIP1, DERL1, METAP1, AAMP, IARS1, UFD1, ARF6, DGCR8, WDR74, HK1, IGF2BP1, CCDC167, UCHL1, CBS, GRPEL1, SRSF11, IFRD1, ADGRL2, SREBF2, PSMB7, PPP4C, OTUD7B, FAM174C, GNL2, DDX17, RNF187, NSMCE1, ACBD6, NENF, PPID, CDC45, QRICH1, ZNF703, BYSL, HNRNPU, LSR, MFN2, TPX2, BABAM2, DDOST, OGA, PITPNA, RRP12, TRAPPC6B, SMG6, ANKLE2, CARHSP1, PRPF8, KIF1C, DROSHA, SUMF2, CDKN2A, PTBP1, CC2D1B, LPCAT1, ROCK2, POLR3A, DNTTIP1, CPSF4, NDUFA8, EMC8, MALSU1, ARID1A, TIMM21, RPN2, AGAP3, RFC1, RAF1, BMS1, PPIF, PACS2, EIF3G, TBC1D4, USP1, KAT7, CHAF1B, FARSB, ARF1, EWSR1, DHCR24, HNRNPF, CUL4A, HINT2, MAP3K3, ERGIC3, TMSB10, RPS6KB1, KAT8, SLC5A6, PPP2R5C, PEBP1, ORC1, UROD, TLE3, SMNDC1, NDUFB10, UBE2A, HDGF, KCTD10, GPANK1, ISG20L2, HPRT1, KIF23, CHAF1A, TOP1, DDX5, DIAPH1, EMC3, DESI2, CENPT, UBR5, CHUK, SYAP1, MED25, CCNB2, TACO1, CALM3, LAMTOR2, ZNF428, NCOR1, SOD1, HAX1, UBAP2L, KHSRP, MRPL17, MIS18BP1, CEP104, HSD17B4, PSMA7, RPS14, AFDN, ATP13A1, LUC7L, RAE1, UBA52, NELFCD, PLIN3, CISD2, HNRNPH1, RPS19BP1, FN3KRP, AMFR, ALDH18A1, ARF4, ERH, RAB5C, EDF1, RANBP1, SQSTM1, CPSF1, YKT6, EIF3D, MTF2, CDK5RAP1, ZRANB2, NOC3L, ELAC2, MLST8, NUB1, SLC25A5, MICU1, UBE2G2, PGM1, ZC3H18, ADAR, SART1, WDR43, CLTC, PPT1, SIM2, TIMM44, RIMKLB, SNAPC4, TAOK2, IWS1, STX8, TPR, TRUB2, HSD17B12, SUPT16H, IP6K2, TUBGCP2, PSMG1, MRPS21, ILF3, HNRNPA2B1, MTNAP1, POLR2B, SPOUT1, RBM25, GPATCH4, NSDHL, SLC39A9, ITPA, RIOK3, FNBP4, SF3B2, TXLNA, AHCY, VPS26B, NUP153, CTNNA1, NDUFA10, TRIP6, NRDE2, ASF1B, WDR5, BACC1, SPAG5, MLEC, SDAD1, CDK16, BCAP31, RRM1, EXOSC10, SUPT6H, NANS, PSMD11, PLS3, DTL, RBM10, FTSJ3, PES1, AGRN, MAP4, SGSM3, MAT2A, MICALL1, TIMP2, LAMC1, AKT1, CRELD2, LAS1L, UQCRC2, PRDX4, PCNP, PIN1, ELP2, UBE2T, DVL1, FAU, GSE1, BTBD1, CCAR1, PRDX2, GBF1, LRP11, POLD2, EIF4G3, LAPTM4B, OGT, CNOT10, COLGALT1, ARL3, SNRPB2, TOMM7, CWC25, SLC1A5, POLE3, INTS3, RFWD3, PPP5C, CD81, KIAA0319L, RRBP1, PARP1, PRR14, ARL8A, SSU72, NSUN2, HDAC2, TOMM40, PSMD10, DEK, REEP5, RTF2, HTATSF1, MGME1, CDK4
